Paper: PMC11947439
Source: Rummagene, which extracts columns of genes from supplementary tables. Genes are given as human symbols even where the study used another organism, and not in the table's order.

Column: 41598_2025_95066_MOESM1_ESM.docx-2-Unnamed_0
Genes (9): C2, C3, C4A, C5, C6, C7, DIO2, MAB21L3, PLEKHM1
